Paper: PMC7674310
Gene lists read by software from the paper's tables and supplementary files (Rummagene). Names were converted to human gene symbols, whatever the organism studied; row order is not kept.

Column: Table_2.xlsx-Sheet1-DE_RBPs_in_CRC_patients; Table_1.xlsx-Sheet1-DE_RBPs_in_CRC_patients
Caption: obtained with a threshold that adjusted p < 0.05 and | log2FC| ≥ 1 (**Supplementary Table 2**)  Click here for additional data file
Genes (176): A1CF ADAD1 ADAT2 AEN AFF3 APOBEC4 AUH AZGP1 BOLL BOP1 BRCA1 BRIX1 BYSL C2orf15 CELF4 CMSS1 CPEB1 CPEB2 CPEB3 CPSF4L CTU1 DAZ1 DAZ2 DAZ3 DAZ4 DAZL DCAF13 DDX31 DDX4 DDX47 DDX53 DDX60 DHX34 DKC1 DNAAF6 DNMT3B DQX1 DUS4L DZIP1 EIF4E3 EIF5A2 ELAVL3 ELAVL4 ENOX1 EXO1 EXOSC5 EZH2 GTF3A HNRNPCL1 IFIT1 IFIT1B IGF2BP1 IGF2BP3 IPO4 KHDC1L KHDRBS2 LIN28A LIN28B LRRFIP2 LUZP4 MATR3 METTL1 MEX3A MOV10L1 MRPL35 MSI2 MVP NANOS2 NANOS3 NCBP2L NKRF NOC3L NOP2 NOP56 NOVA1 NPM2 NPM3 NUDT16 NUFIP1 NXF2 NXF2B NXT1 OASL PABPC1L PABPC3 PABPC5 PABPN1L PAPOLB PDCD4 PIH1D2 PIWIL1 PNLDC1 POLR1G POLR2J2 POLR2J3 POP1 PPARGC1A PPARGC1B PTRH1 PUS1 PUS7 PUS7L RAE1 RALYL RANBP17 RAVER2 RBFOX3 RBM11 RBM20 RBM24 RBM28 RBM44 RBM47 RBMS3 RBMXL3 RBMY1A1 RBMY1E RBPMS2 RDM1 RIOK3 RNASE1 RNASE10 RNASE11 RNASE12 RNASE6 RNASE7 RNASE8 RNASE9 RNASEH2A RNASEL RNF113B RPL10L RPL22L1 RPL3L RPP40 RPS4Y2 RRP12 RRP9 RRS1 RUVBL1 SAMD4A SECISBP2L SIDT1 SIDT2 SMAD7 SNRPN SPATS2L SRRM3 TARBP1 TDRD10 TDRD5 TDRD6 TDRD7 TEP1 TERT TEX13A TLR3 TLR7 TRIM71 TRMT1 TSEN2 TST U2AF1 URB2 UTP14A WDR4 XPO4 XPOT ZC3H12C ZC3H8 ZC3HAV1L ZCCHC13 ZCCHC24 ZNF239 ZNF473 ZNF579

Column: fcell-08-595605.nxml--DE_RBP
Caption: DE RBPs. There were 13 DE RBPs significantly correlated with OS (p < 0.05) (**Table 1**)  Univariate Cox proportional hazards regression analysis of DE RBPsTDRD6POP1TDRD7LUZP4PPARGC1BPPARGC1APABPC3LRRFIP2ZC3H12CRBM47CELF4PNLDC1AFF3
Genes (13): AFF3 CELF4 LRRFIP2 LUZP4 PABPC3 PNLDC1 POP1 PPARGC1A PPARGC1B RBM47 TDRD6 TDRD7 ZC3H12C
